Gene lists read by software from the paper's tables and supplementary files (Rummagene). Names were converted to human gene symbols, whatever the organism studied; row order is not kept.

Genes (1713): AAMDC AARSD1 AASS ABCA9 ABCB9 ABCF1 ABHD1 ABHD14A ABHD17A ABHD5 ACADL ACAT1 ACBD6 ACKR3 ACOT13 ACOT6 ACOT7 ACOT8 ACSL6 ACTA1 ACTG2 ACVR2B ADAMTS16 ADAMTS20 ADAMTSL5 ADARB2 ADAT3 ADCY3 ADCY5 ADCY7 ADGRF4 ADGRF5 ADGRG2 ADM ADPRH AEN AFAP1L1 AGA AGRN AGTRAP AHCY AIFM1 AIM2 AIMP2 AIP AK7 AKAP5 AKAP6 ALDH1A2 ALG5 ALKBH6 ALKBH7 ALMS1 ALPK2 ALPL AMDHD2 AMER1 AMFR AMHR2 AMIGO2 AMZ1 ANAPC11 ANAPC13 ANGEL1 ANGPT2 ANGPTL4 ANGPTL7 ANKRD33B ANKRD39 ANKRD40 ANKRD6 ANTKMT ANTXR1 ANXA11 ANXA5 APBA1 APBA3 APIP APOE APPL1 APRT AR ARB2A ARHGAP4 ARHGAP6 ARHGDIA ARHGDIG ARHGEF26 ARHGEF40 ARL16 ARL2 ARL4A ARL6IP4 ARPC1B ARPC2 ARPP19 ASB8 ASL ASS1 ASTN2 ATF3 ATG101 ATOX1 ATP11C ATP13A3 ATP23 ATP2B4 ATP5F1D ATP5F1E ATP5IF1 ATP5ME ATP5MF ATP5MK ATP5PD ATP5PO ATP6V0A4 ATP6V1B2 ATP6V1F ATP9A ATPSCKMT ATXN1L AVPI1 AXIN2 B3GNT2 B3GNT7 B4GALNT1 B4GALNT4 B4GALT4 B4GAT1 B9D1 B9D2 BAD BAG1 BAG5 BAIAP2 BAIAP2L2 BANF1 BAX BBC3 BCAT1 BCL2L12 BCL3 BCL7B BCL7C BCL9 BDP1 BEND5 BEX1 BEX4 BHLHE41 BIRC6 BIRC7 BLOC1S1 BLOC1S4 BLVRB BMP2 BMP8A BNC1 BNIP1 BOK BOLA2 BOLA3 BORCS5 BRAF BRI3 BRPF3 BSG BST1 BTBD2 BTBD8 BUB1 BUD31 BYSL BZW1 C1QTNF5 C1QTNF7 C2CD3 C3 CACTIN CADM1 CALM3 CAMK1D CAMKV CAPN7 CARMIL1 CARMIL3 CARS2 CASTOR1 CAVIN4 CBL CBR1 CBR3 CBX4 CCDC102A CCDC107 CCDC12 CCDC183 CCDC24 CCDC3 CCDC61 CCDC73 CCDC85B CCDC9 CCK CCN5 CCS CCSER1 CCT5 CD14 CD200 CD248 CD320 CD74 CDA CDC37 CDC42BPA CDC42EP5 CDCA8 CDKL5 CDKN1A CDKN2A CDKN2B CDON CEBPB CELA1 CEP128 CEP131 CFAP20 CFAP36 CFTR CGREF1 CHCHD7 CHML CHMP2A CHMP3 CHPT1 CHRNB1 CHST1 CHST15 CHST7 CIAO1 CIAO2B CIRBP CISD1 CISH CITED2 CKB CLCF1 CLCN2 CLEC7A CLIC1 CLIP2 CLN8 CLSTN3 CLU CMTM8 CNIH2 CNN2 CNOT6 CNTFR COA3 COA8 COL11A1 COL11A2 COL12A1 COL4A4 COL4A5 COL4A6 COL6A3 COL8A2 COMTD1 COPRS COPS6 COQ8A COQ9 COX14 COX17 COX4I1 COX5B COX6B1 COX7A2 COX7B COX7C COX8A COXFA4 CPD CPEB2 CPNE3 CPSF6 CRAT CRCP CREB3L1 CREB3L2 CREBBP CREBZF CRELD2 CRIP1 CRIP2 CSAD CSMD2 CSNK1E CSNK1G1 CST3 CST6 CSTB CTH CTSC CTSH CTSO CTU2 CUTA CWC22 CXCL10 CXCR2 CYB561D2 CYB5A CYB5R1 CYBRD1 CYCS CYP39A1 CYRIA CYSTM1 CYTH2 DAAM2 DACT1 DAD1 DAND5 DAP DBI DCHS1 DCTPP1 DCUN1D4 DCXR DDA1 DDAH2 DDIT4 DDT DDX25 DDX4 DENND1A DES DEXI DGKI DHRS1 DHRS11 DHRS4 DHX34 DIMT1 DIO2 DLK1 DLL1 DMAP1 DMPK DNAJC4 DNASE1 DNASE1L2 DNASE2 DNM1 DNPH1 DOCK11 DOHH DOK1 DOK3 DPH5 DPM1 DPM3 DPY30 DRAP1 DRC4 DTD2 DTYMK DUSP15 DVL2 DYNC2H1 DYNC2LI1 E2F2 ECHDC1 ECI1 ECM1 EDF1 EDN2 EEF1D EEF2K EFCC1 EFNA3 EIF1 EIF2B2 EIF3D EIF3G EIF3H EIF4A1 EIF4A3 EIF4E2 EIF4EBP1 EIF5A2 EIPR1 ELF4 ELOF1 ELOVL6 ELP1 EMC10 EMC8 ENDOG ENGASE ENKD1 ENO1 ENOX2 ENPEP EPB41 EPB41L5 EPN2 EPN3 EPS8L2 ERC1 ERCC3 ERCC6L2 ERP29 ESF1 ESR1 ETFB ETFBKMT ETHE1 EVA1B EXOC1 EXOSC5 EXOSC8 EYA1 EYA4 FABP3 FABP4 FABP5 FAM110A FAM124A FAM135A FAM162A FAM169A FAM199X FAM3A FAM43A FAM89A FAM89B FANCB FANCF FAP FASTKD3 FAU FBL FBLN7 FBXL15 FBXO31 FBXO41 FBXO47 FCF1 FDX1 FDX2 FGD3 FGF18 FGF5 FGF7 FGF9 FGFR1OP2 FGFR2 FGFR4 FIBIN FIBP FIGNL1 FIS1 FJX1 FKBP1B FKBP2 FKTN FLNA FLRT1 FMO1 FMO2 FOSL1 FOXC2 FOXS1 FRAS1 FRMD5 FRY FTH1 FUCA1 FXN FXYD7 FZD4 G2E3 G3BP2 GABRA1 GABRA4 GADD45B GAL3ST4 GALNT2 GALT GAMT GAS2 GATA4 GBA1 GBP2 GCC1 GCFC2 GCH1 GCLM GCNT2 GDF7 GFOD2 GFPT2 GFRA4 GINS1 GINS2 GJC2 GLE1 GLIPR1 GLMP GLRX5 GLT8D2 GLUL GNB5 GNG2 GNG8 GOLGA1 GOLGA5 GOLGB1 GPAA1 GPER1 GPM6B GPN2 GPN3 GPR35 GPR39 GPR85 GPRASP1 GPRASP3 GPT GPX1 GPX4 GRIA3 GRID2 GRIP2 GRWD1 GSDMD GSK3B GSN GSPT2 GSTO1 GSTT1 GSTT2 GTF2F2 GTF2H4 GTF2H5 GTPBP3 GUCY1A2 GUK1 GUSB H1-2 H2AC8 H2AJ H2AZ1 H2AZ2 H3-3B HAGHL HARBI1 HAS1 HAS2 HAS3 HBEGF HCFC1R1 HDAC1 HDDC2 HDDC3 HDGFL2 HEBP1 HEBP2 HECW1 HECW2 HGF HHIP HIC1 HIF1A HIGD2A HINT2 HIRIP3 HLX HMG20B HMGCL HMGCR HMGXB4 HNRNPA3 HOPX HOXA10 HOXA5 HOXC10 HOXC12 HOXC13 HOXC9 HRAS HRCT1 HSBP1 HSCB HSD17B12 HSD17B14 HSD17B8 HSD3B2 HSPA1B HSPA1L HSPB8 HTRA3 HUNK HYI ICAM5 ID3 IDE IDH2 IDH3G IDI1 IDNK IER2 IFFO1 IFI27 IFI30 IFIH1 IFITM2 IFITM3 IFNAR2 IFNGR1 IFNGR2 IFNLR1 IFT20 IGF1 IGF2 IGFBP2 IGFBP3 IGFBP6 IKZF2 IL17RD IL18RAP IL27RA IL31RA IL33 IL33R IL34 IL4I1 ILDR2 IMPA2 INO80B INTS12 IP6K2 IPO9 IQCC IRF5 IRX1 ISCU ISLR ITGA2B ITGA7 ITGB1BP1 ITGB2 ITGB8 ITIH2 ITM2A ITPR1 IVL JMJD8 JOSD2 JPH1 JUND KANK4 KANSL1L KAT5 KCNA1 KCNH7 KCNIP4 KCNN4 KCNS3 KCP KDM6A KDR KGD4 KHK KIAA1217 KIF1A KLC4 KLF2 KLHDC3 KLHDC8B KLHL13 KLK10 KLK8 KPNA1 KPNA2 KPTN KRT10 KRT13 KRT15 KRT7 KRTCAP2 L3HYPDH LAMA1 LAMA5 LAMB3 LAMTOR2 LAMTOR4 LCN2 LDLRAP1 LEF1 LEFTY2 LEMD2 LENG1 LEO1 LGALS1 LGALS2 LGALS3 LGR5 LIAS LIG3 LIME1 LIMK1 LIPG LIPH LITAF LMBR1L LMF2 LMLN LMNA LONP1 LOXL3 LPAR1 LPL LPP LRIF1 LRP2 LRP3 LRRC1 LRRC14 LRRC58 LRRC73 LRRN3 LSM10 LSM2 LSM3 LSM4 LSM6 LSM7 LSR LTV1 LXN LYAR LYN LYPD1 LYPLA1 LYSMD3 LZTR1 MACROD1 MACROH2A1 MAD2L1 MAD2L1BP MAL2 MAMDC2 MAMSTR MANF MAP1LC3A MAP2K2 MAP3K10 MAP3K11 MAP3K7CL MAP3K9 MAPKAPK3 MAST1 MAST4 MBD1 MBLAC1 MBNL3 MBOAT2 MCF2L MCOLN1 MCOLN3 MCRIP2 MDGA1 MDH2 MEA1 MECR MED10 MED13 MED19 MEGF10 MESD MET METTL21A MFAP2 MFAP5 MFSD12 MGARP MGAT4A MGMT MGP MICAL1 MID2 MIF MIGA1 MILR1 MINDY2 MIX23 MMGT1 MNS1 MORC4 MORN2 MPDU1 MPG MPND MPPED2 MPST MPV17L2 MRI1 MRPL12 MRPL13 MRPL14 MRPL16 MRPL17 MRPL19 MRPL2 MRPL21 MRPL22 MRPL23 MRPL30 MRPL34 MRPL35 MRPL38 MRPL41 MRPL42 MRPL51 MRPL52 MRPL54 MRPL58 MRPS10 MRPS12 MRPS18B MRPS18C MRPS21 MRPS24 MRPS25 MRPS26 MRPS28 MRPS6 MRPS7 MRTO4 MSRB1 MTCP1 MTFP1 MTMR7 MUL1 MXRA7 MYBL1 MYCBP MYH14 MYL12A MYL12B MYL4 MYL6B MYL7 MYL9 MYO18A MYO5B MYO9A MYZAP N4BP2 NAA10 NAA38 NAAA NAB1 NABP2 NACA NADK NAGK NAGPA NAP1L2 NAT2 NAT8 NAT9 NAXD NCAPD3 NCAPH2 NCKAP5 NCLN NCOA4 NCOA6 NDNF NDUFA11 NDUFA12 NDUFA13 NDUFA2 NDUFA3 NDUFA6 NDUFA7 NDUFA8 NDUFAB1 NDUFAF2 NDUFAF3 NDUFB10 NDUFB11 NDUFB3 NDUFB4 NDUFB7 NDUFB8 NDUFB9 NDUFC1 NDUFC2 NDUFS6 NDUFS7 NDUFV1 NDUFV3 NEB NEDD8 NEIL1 NELFE NELL2 NENF NEO1 NET1 NETO2 NEURL2 NFAT5 NFE2L1 NFIA NFKBIA NFKBIB NFKBIL1 NFU1 NHP2 NHS NIPA2 NKAIN4 NKIRAS1 NME2 NME4 NOL12 NOL4 NOP53 NOXO1 NPEPPS NPR1 NPTX1 NR1H4 NR2F1 NR4A1 NRG1 NRG2 NRK NRN1 NSUN2 NT5C NT5E NTAQ1 NTHL1 NTS NUDT12 NUDT16 NUDT16L1 NUDT2 NUDT3 NUDT8 NUDT9 NUP98 NUPR1 NXF3 NXNL2 NXPH3 OAF OLR1 ORC2 OST4 OTUB1 OTUD3 OXCT1 OXLD1 P2RX4 P2RX5 P4HA2 P4HB PABPN1 PAFAH1B3 PALM PALMD PANK3 PANX3 PAPPA2 PAQR3 PAQR7 PARK7 PARL PARM1 PARP3 PARP4 PARP6 PASK PAX3 PBXIP1 PCBD2 PCBP1 PCBP4 PCDH17 PCDH20 PCDHB14 PCDHB16 PCED1B PCGF1 PCGF2 PCID2 PCK2 PCOLCE PCP4L1 PCSK4 PCYOX1 PCYT1B PDAP1 PDCD5 PDE1B PDE3A PDE3B PDE5A PDE6D PDE6G PDF PDGFRL PDK2 PDLIM1 PDLIM2 PDLIM7 PDRG1 PEG10 PEG3 PELI3 PEX10 PFDN1 PFDN2 PFDN5 PFDN6 PFKFB3 PFN1 PGAM2 PGAP2 PGLS PGLYRP3 PHACTR2 PHAX PHB1 PHB2 PHC3 PHEX PHPT1 PHYHIPL PICK1 PIEZO2 PIGB PIK3R5 PIKFYVE PIN4 PINX1 PIP4P1 PIP5K1B PITHD1 PKD1L1 PKNOX2 PLA2G4A PLA2G7 PLAAT3 PLCB1 PLCE1 PLCH1 PLD3 PLEKHA7 PLIN4 PLN PLP1 PLPPR2 PLRG1 PLXNB1 PLXNC1 PMEPA1 PNKD PNMA2 PNPLA1 POC1A PODNL1 PODXL POLB POLD4 POLR1D POLR1H POLR2A POLR2B POLR2E POLR2F POLR2I POLR2J POLR2L POLR3F POLRMT POMP PON3 POU3F1 PPAN PPARG PPDPF PPM1H PPP1CA PPP1R11 PPP1R14B PPP1R26 PPP1R7 PPP2R1A PPP2R2D PPP4C PPP6C PRAMEF8 PRDX5 PREB PRELID3B PRELP PRICKLE4 PRKCSH PRKRIP1 PROCR PRR5L PRR7 PRRC2C PRRG2 PRRG3 PRRX2 PRSS16 PRSS22 PRSS53 PRXL2A PSMA7 PSMB10 PSMB2 PSMB5 PSMB6 PSMC3 PSMC3IP PSMC5 PSMD10 PSMG2 PSMG4 PSRC1 PTAR1 PTGER3 PTGES PTGES3L PTGIS PTMS PTN PTP4A3 PTPN12 PTPN5 PTPRB PTPRQ PTPRT PTPRZ1 PTRH1 PTTG1IP PUSL1 PYCR1 PYCR3 PYGL QSER1 RAB11FIP2 RAB11FIP4 RAB13 RAB3D RAB40C RAB44 RAB4B RAB8A RAB8B RABAC1 RABGGTA RAD17 RALB RAMP1 RAP1GAP RAPH1 RARRES1 RASA2 RASL11A RBBP6 RBFA RBM20 RBM33 RBM42 RBX1 RC3H2 RCC2 RCN1 RCN3 RCOR2 REEP4 RELB REP15 RFK RFLNB RGMA RGS17 RGS2 RGS9BP RHBDF2 RHOBTB1 RHOC RIDA RIF1 RMND5A RNASEH2C RNASEK RND1 RND2 RNF126 RNF128 RNF39 RNF7 ROGDI ROMO1 RPGR RPL10 RPL13 RPL13A RPL14 RPL15 RPL17 RPL18 RPL21 RPL22 RPL23 RPL23A RPL27 RPL27A RPL29 RPL30 RPL32 RPL34 RPL35A RPL36 RPL37 RPL38 RPL41 RPL6 RPL7 RPL7A RPL8 RPL9 RPLP0 RPLP2 RPN2 RPP25L RPS10 RPS11 RPS13 RPS15 RPS15A RPS16 RPS17 RPS18 RPS19 RPS19BP1 RPS2 RPS23 RPS25 RPS26 RPS27 RPS28 RPS29 RPS5 RPS6KB2 RPS7 RPS8 RPS9 RPSA RPUSD4 RRAD RRAGB RRAGD RRAS RRM1 RRP1 RRP12 RRP7A RRP9 RSPO2 RTKN S100A11 S100A13 S1PR5 SAFB SAP18 SAP30L SAR1B SART1 SBDS SBNO2 SBSN SC5D SCAND1 SCCPDH SCD5 SCN1B SCN3A SCNN1A SCO2 SCUBE3 SCX SDCBP SDF2 SDHA SDHAF1 SDHB SDHC SDSL SEC11C SEC61G SELENOM SELENOW SEMA6D SEPHS2 SERF2 SERGEF SERP2 SERPINB7 SERPINB8 SERPINB9 SERPINE2 SERPINF1 SETD6 SETX SF3A1 SF3A2 SF3B5 SFMBT2 SGF29 SGK1 SH2D5 SH3BP1 SHANK2 SHF SHISA5 SHISA8 SHROOM2 SHROOM4 SIDT2 SIGLEC1 SIGMAR1 SIM1 SIM2 SIRT2 SIRT3 SIRT4 SIRT5 SIVA1 SLC12A7 SLC17A9 SLC18A1 SLC19A2 SLC22A4 SLC25A10 SLC25A16 SLC25A3 SLC25A33 SLC25A4 SLC35E4 SLC37A2 SLC49A4 SLC5A7 SLC61A1 SLC67A1 SLC7A2 SLC7A3 SLCO3A1 SLIRP SLX9 SMAD6 SMARCA1 SMDT1 SMG1 SMIM1 SMIM11 SMIM12 SMIM13 SMIM3 SMN1 SMNDC1 SMOC1 SMPD2 SMPDL3A SMS SMTNL2 SNAI1 SNAI2 SNF8 SNPH SNRNP25 SNRNP35 SNRNP70 SNRPD2 SNRPD3 SNRPF SNRPG SNX15 SOCS1 SOCS2 SOCS6 SOHLH2 SORBS2 SOX5 SP100 SP4 SPATA6 SPATS2L SPC24 SPEG SPHK1 SPIB SPP1 SPSB2 SPSB4 SPX SQOR SQSTM1 SRI SRM SRSF4 SRSF5 SSBP1 SSBP4 SSR4 ST13 ST6GALNAC6 STAG3 STAP2 STARD10 STARD3NL STARD7 STAT1 STAT5A STAT6 STIL STIMATE STK11 STK16 STK39 STK40 STMN1 STMN2 STOML2 STOX2 STRA6 STXBP4 STXBP6 SUGP1 SULF1 SULT2B1 SUMO2 SUN2 SUSD2 SWT1 SYK SYNGR2 SYNJ2BP SYT12 TAB3 TAC1 TACC1 TACC3 TAF10 TAF11 TAF12 TAF9 TAF9B TAFA5 TAGLN2 TALDO1 TAMALIN TANGO2 TAOK3 TASOR2 TATDN3 TAX1BP1 TBC1D8B TBCA TBX15 TBX20 TCEA2 TCEA3 TCEAL8 TCEAL9 TCEANC TCF24 TCP11L2 TCTN3 TEF TEK TEKT2 TEN1 TENM1 TENM4 TENT5C TESC TEX30 TFAP2A TFEB TFPT THAP11 THAP7 THOC5 THRAP3 TIMM10B TIMM13 TIMM17B TIMM22 TIMM50 TIMM8B TIMP1 TIMP2 TINAGL1 TLCD2 TLE2 TLE5 TLL1 TLR1 TLX2 TM2D1 TM2D3 TMBIM4 TMC8 TMED4 TMED9 TMEM11 TMEM125 TMEM126A TMEM140 TMEM147 TMEM14C TMEM160 TMEM163 TMEM176A TMEM184A TMEM191C TMEM204 TMEM205 TMEM208 TMEM209 TMEM218 TMEM219 TMEM234 TMEM238 TMEM240 TMEM256 TMEM258 TMEM259 TMEM41A TMEM42 TMEM53 TMEM74 TMEM98 TMSB10 TMTC4 TMUB1 TMX4 TNFRSF12A TNFRSF19 TNIP1 TNIP3 TNNC1 TNS1 TOGARAM2 TOMM6 TOMM7 TOP2A TOR2A TPD52L1 TPGS1 TPM2 TPMT TPPP3 TRAF1 TRAFD1 TRAPPC1 TRAPPC2L TRAPPC4 TRAPPC6A TRAPPC6B TRDMT1 TRIAP1 TRIM2 TRIM27 TRIOBP TRIQK TRMT112 TRMU TRPT1 TRRAP TSC22D3 TSEN2 TSLIG3C TSPAN17 TSPO TSPYL5 TSR1 TSR3 TST TTBK2 TTC22 TTC38 TTLL1 TTLL11 TUBA4A TUBB TUBB3 TUG1 TUSC1 TWF2 TWIST1 TWIST2 TXN TXN2 TXNDC16 TXNDC17 TXNL4A TXNRD1 TYMS TYSND1 TYW2 TYW3 UACA UAP1L1 UBA52 UBASH3B UBE2M UBE2Q2 UBE2S UBE2V1 UBL5 UBR3 UBTD1 UBXN11 UFL1 UFSP2 ULBP1 UNC13A UNC13D UPP2 UQCC2 UQCC3 UQCR11 UQCRB UQCRC1 UQCRH UQCRQ URM1 USE1 USF1 USP11 USP33 USP43 USP44 USP53 USP9X VAMP5 VAMP8 VANGL1 VAPB VDAC2 VEGFB VEGFC VKORC1 VPS37A VPS39 VPS72 VTI1B WDR46 WDR55 WDR83 WDR83OS WHR1 WIPF3 WNT6 WT1 XAF1 XPA XPO1 YBX1 YBX3 YIF1A YIPF3 YJU2 YPEL3 YWHAZ ZAN ZBTB45 ZBTB6 ZBTB8B ZC3H10 ZC3H12B ZC3H12C ZC3H8 ZC3HC1 ZC4H2 ZCRB1 ZFAND4 ZFPL1 ZIK1 ZNF414 ZNF418 ZNHIT2 ZNRF1 ZRSR2 ZYX
Column: oncotarget-08-64714-s001.xlsx-Sheet1-Supplementary_Table_S1_Differentially_expressed_genes_miR-21_ZIP_Rapamycin_CTL_ZIP_Rapamycin_for_network_analysis
Caption: and their network connections, we mapped the functional connections among these differentially expressed genes (**Supplementary Table S1**)

Paper: PMC5630288
